Paper: PMC11350805
Gene lists read by software from the paper's tables and supplementary files (Rummagene). Names were converted to human gene symbols, whatever the organism studied; row order is not kept.

Column: animals-14-02407.nxml-Table_3-Chr
Genes (27): ANKFN1 ARHGAP23 ARHGAP39 ARPC4 ATP8A2 BRPF1 CNTN4 DLX1 DNAJC15 EPSTI1 FHL3 FOXN1 FRAS1 IL17B ITFG2 MAP3K12 MTMR14 NPFF NPY2R POLR3B SBF2 SEC13 SP1 STAM2 TARBP2 TCP11L2 TSPAN9
